Gene lists read by software from the paper's tables and supplementary files (Rummagene). Names were converted to human gene symbols, whatever the organism studied; row order is not kept.

Genes (9): BGLAP, EGF, GLI1, ITGA3, MMP10, MMP8, SP7, TGFB3, TNFSF11
Column: ijms-22-07092.nxml--Unnamed_1
Caption: factor (SP7) and GLI family zinc finger 1 (GLI1) with different fold change values (**Table 1**)  Genes found to be de-regulated in human adipose stem cells (hASCs) grown on biomorphic HA (B-HA) and sintered HA (S-HA) scaffolds at day 14AcronymBGLAPEGFGLI1ITGA3MMP10MMP8SP7TGFB3TNFSF11

Paper: PMC8267654
